Source: Rummagene, which extracts columns of genes from supplementary tables. Genes are given as human symbols even where the study used another organism, and not in the table's order.

Genes (9): CCL2, TNF, IL6, IL10, AKT1, RELA, NFKB1, PPARG, JUN
Column: medi-102-e36144.nxml--Name
Caption: 10 in A mongholicus Bunge, 4 in O japonicus, 1 in D nobile Lindl, **3**  Top ten genes information in PPI networkJUNTNFAKT1IL-6RELAIL-1βCCL2PPARGNFKB1IL-10

Paper: PMC10681419
